Paper: PMC8903716
Source: Rummagene, which extracts columns of genes from supplementary tables. Genes are given as human symbols even where the study used another organism, and not in the table's order.

Column: 12014_2021_9335_MOESM7_ESM.docx-0-Gene_name
Caption: group (Fig. 1B). The specific information of 11 DEPs is shown in Additional file **7**  Additional file 7: Table S5. Detailed information for DEPs
Genes (8): SERPINA4, SERPIND1, TF, KLK6, APOA4, HRG, TIMP1, CD44
